Paper: PMC11251365 (part 7 of 8)
Source: Rummagene, which extracts columns of genes from supplementary tables. Genes are given as human symbols even where the study used another organism, and not in the table's order.

Column: 12864_2024_10573_MOESM3_ESM.xlsx-b_Gene_IDs-OT_Midnightblue
Genes (2208): AAGAB AAMDC AANAT AARS1 AASDH AASS ABCA1 ABCA13 ABCB8 ABCC2 ABCC4 ABCC5 ABCC9 ABCE1 ABHD12B ABHD13 ABHD17B ABHD18 ABI3 ABLIM1 ABTB3 ACAA2 ACAD10 ACAD8 ACAD9 ACADL ACADM ACAP3 ACAT1 ACBD5 ACO2 ACOT12 ACOX1 ACP5 ACSL5 ACTG2 ACTL6A ACTR10 ACVR1B ACVR2A ADA ADAD1 ADAMTS13 ADAMTS19 ADAMTS20 ADAMTS6 ADAMTSL1 ADAR ADAT2 ADGRL2 ADIG ADIPOR1 ADM2 ADPRH ADRM1 AFDN AFF1 AGFG1 AGK AGL AGMAT AGO2 AGRN AGTPBP1 AHCTF1 AHCY AHR AJAP1 AK1 AK9 AKAP9 AKNAD1 AKR1A1 AKT3 ALDH2 ALDH7A1 ALG1 ALG11 ALG2 ALPK1 ALPK3 ALS2 ALX3 AMDHD2 AMER2 AMMECR1 AMOTL2 ANAPC16 ANKDD1A ANKRD10 ANKRD16 ANKRD17 ANKRD26 ANKRD27 ANKRD28 ANKRD33B ANKRD40 ANKS1A ANKS3 ANKS6 ANLN ANO3 ANPEP ANTXR1 ANXA11 ANXA7 AOC1 AP4E1 APLNR APOA4 APOH APOLD1 APOO APRT AQP1 ARF6 ARFGAP3 ARGLU1 ARHGAP18 ARHGAP21 ARHGAP26 ARHGAP30 ARHGAP32 ARHGAP36 ARHGAP42 ARHGDIA ARHGEF33 ARHGEF38 ARHGEF6 ARHGEF7 ARID1B ARID2 ARID3A ARK2C ARL1 ARL6IP1 ARMC9 ARMH3 ARNT ARPC2 ARPC3 ARPC5L ARPP21 ARR3 ARRDC2 ARV1 ARVCF ARX ASB10 ASB11 ASB14 ASB3 ASB6 ASCC1 ASF1A ASIC3 ASMT ASS1 ATAD1 ATAD2B ATCAY ATF7IP ATG12 ATG3 ATOH8 ATP11B ATP4A ATP5F1A ATP5F1C ATP5ME ATP5PB ATP5PD ATP6V0A4 ATP6V0E1 ATP6V1E1 ATP6V1G1 ATP6V1G3 ATP7B ATR ATXN2 ATXN7 ATXN7L1 AURKAIP1 AVPR1A B3GLCT BACH1 BAG4 BASP1 BAZ1B BAZ2B BBS5 BCAS1 BCL2L10 BCL2L11 BCLAF1 BCOR BCR BDH2 BDP1 BECN1 BEST3 BFSP1 BHLHE23 BICDL1 BICRAL BIN3 BIRC6 BLCAP BLOC1S6 BMAL2 BNIP3 BOK BOLL BPIFB2 BPTF BRCA1 BRD1 BRD10 BRF1 BRICD5 BRINP1 BRK1 BRWD1 BRWD3 BSG BTC BUB1B BZW1 BZW2 C1QTNF1 C2CD3 C8B C8G CACNA1D CACNA1G CACNA2D3 CACNG1 CACUL1 CADM1 CALCRL CALHM2 CALML4 CALN1 CALR CAMK2A CAPN7 CAPS2 CAPZA1 CARD10 CARD19 CARF CARMIL1 CARS2 CASK CASP2 CASP8AP2 CASP9 CASZ1 CATIP CAVIN1 CBLL1 CCAR1 CCDC146 CCDC171 CCDC18 CCDC183 CCDC186 CCDC43 CCDC66 CCDC71 CCDC85A CCDC88A CCL19 CCL28 CCNDBP1 CCNI CCNL2 CCNT2 CCR10 CCSAP CCT3 CCT4 CCT8 CD109 CD180 CD320 CD34 CD40 CD40LG CD59 CD81 CD9 CDA CDAN1 CDC14B CDC20B CDC25A CDC34 CDC40 CDC45 CDC5L CDCA7L CDCA8 CDH15 CDH23 CDH9 CDK13 CDK18 CDK2 CDK5RAP2 CDK6 CDKL1 CDKL5 CDKN2C CDT1 CELSR2 CEMIP2 CENPP CENPS CEP152 CEP164 CEP170 CEP192 CEP250 CEP290 CEP295 CEP350 CEP43 CEP57 CEP57L1 CEP78 CEP89 CEP97 CERS4 CES2 CETN2 CFAP100 CFAP298 CFAP43 CFAP54 CFAP61 CFAP65 CFAP69 CFAP73 CFDP1 CGRRF1 CHAMP1 CHCHD1 CHCHD10 CHCHD2 CHCHD3 CHCHD6 CHD2 CHD4 CHD6 CHD9 CHEK1 CHMP1B CHMP4B CHMP4C CHMP5 CHPF2 CHST12 CHST14 CHST15 CHST4 CHSY3 CHUK CIAPIN1 CIB1 CIB2 CIRBP CIT CITED2 CLCN1 CLIC3 CLK4 CLNK CLOCK CLPB CLVS2 CMC1 CMKLR1 CNIH1 CNKSR1 CNKSR2 CNNM2 CNOT1 CNOT6 CNOT6L CNTN2 CNTN3 CNTNAP4 CNTRL COL11A1 COL12A1 COL16A1 COL19A1 COL20A1 COL21A1 COL24A1 COL2A1 COMMD4 COMMD8 COMT COMTD1 COP1 COPG1 COPS4 COPS7B COPS9 COPZ1 COQ10B COQ2 COQ4 CORO2A CP CPLANE1 CPN1 CPSF4 CPSF6 CRACD CRADD CRAMP1 CRCP CREB3L3 CREBZF CRIM1 CRKL CRLF1 CRLS1 CROCC CRTAP CRY2 CRYBA2 CRYBA4 CRYBG3 CSDE1 CSE1L CSMD1 CSMD2 CSMD3 CSRP2 CSTB CTBS CTC1 CTDSP1 CTNNBIP1 CTNNBL1 CTR9 CTSA CTSL CTSZ CTTN CTTNBP2 CUL9 CUX2 CWC15 CXCR4 CXXC4 CYCS CYP2W1 CYS1 CYTH3 DAAM1 DAG1 DAO DAPK1 DAPK2 DAPK3 DAW1 DAZL DBNDD2 DCAF1 DCAF7 DCHS1 DCK DCLK2 DCLRE1B DCSTAMP DCT DCTN2 DCTN5 DCTN6 DDA1 DDI2 DDIAS DDN DDT DDX11 DDX17 DDX31 DDX3X DDX5 DDX51 DENND1B DENND2A DENND2C DENND4C DENND5B DENND6A DENR DEPDC1 DEPDC7 DEPTOR DGCR6L DGKD DGKH DHDDS DHRS3 DHRS7 DHRSX DHX29 DHX57 DHX58 DHX8 DIABLO DIDO1 DIO1 DIP2B DIP2C DIPK2A DIRAS3 DIS3 DISP1 DISP3 DLG5 DLGAP2 DLST DLX1 DLX2 DLX5 DLX6 DMGDH DMTF1 DMXL1 DNAAF1 DNAH11 DNAI7 DNAJB11 DNAJB12 DNAJB6 DNAJC1 DNAJC13 DNAJC21 DNAJC30 DNAL4 DNLZ DOCK5 DOK2 DOLPP1 DOP1B DOT1L DPCD DPM2 DPP7 DPT DRC2 DRD3 DRG2 DROSHA DSCAM DSEL DTWD2 DUSP15 DYNC2H1 DYNC2LI1 DYNLRB1 DYNLT2B DYRK1A DYTN DZIP1 E2F3 E2F7 E4F1 EAF1 EBF2 EBI3 EBNA1BP2 ECHDC2 ECHS1 ECM1 EDA EDN1 EDRF1 EEF1AKMT3 EFHD1 EFHD2 EFL1 EFNA1 EGFL6 EGFR EGR2 EHD3 EIF2B2 EIF2B3 EIF2S1 EIF3L EIF3M EIF4ENIF1 EIPR1 ELAVL1 ELAVL2 ELFN2 ELMO2 EMC2 EMC7 EMC8 EMG1 EML5 EML6 EMP1 EMSY ENAH ENC1 ENDOG ENO1 ENPP4 ENPP7 ENY2 EP300 EP400 EPB41 EPB41L2 EPB41L3 EPB41L4A EPB41L5 EPHA10 ERBB3 ERCC4 ERCC6 ERG28 ERI3 ERN1 ERO1A ERP29 ERP44 ERRFI1 ESD ESR1 ESYT2 ETAA1 ETFB ETFRF1 EVC2 EXOC3L4 EXOC7 EXOSC10 F5 FAAP20 FABP2 FADD FAH FAM117B FAM131B FAM135A FAM13C FAM161B FAM169A FAM174A FAM185A FAM219B FAM78B FANCB FANCD2 FANCI FARS2 FASLG FASN FBH1 FBLN7 FBN1 FBN2 FBN3 FBXL17 FBXL22 FBXO15 FBXO3 FBXO34 FBXO38 FBXO39 FBXO41 FBXO48 FDXACB1 FER FGD3 FGD5 FGF12 FGGY FH FHAD1 FHIT FICD FIGNL2 FKBP10 FKBP11 FKBP3 FKBP5 FLAD1 FLOT2 FLRT2 FMN2 FMNL1 FMNL3 FN3KRP FNBP1L FNIP1 FOS FOXI3 FOXP2 FRMD4A FRZB FSCN2 FSD2 FSIP2 FUCA2 FUT7 FXYD2 FYB2 FZD3 FZD5 G0S2 GABRA2 GABRA4 GABRB1 GABRB3 GADD45G GALK2 GALNT3 GAPDH GARS1 GATC GATD3 GCDH GCN1 GCNT1 GCSH GDAP1L1 GDE1 GDF10 GDF9 GDI2 GDNF GEMIN8 GET1 GHDC GID4 GIPC2 GIPC3 GJA10 GJA9 GLA GLDN GLI2 GLI3 GLIS3 GLMP GLRX2 GLT8D2 GLTP GLUL GNA12 GNAI2 GNAL GNAZ GNG10 GNG3 GNG5 GNL1 GNL2 GNMT GNPAT GNPTG GOLGA7 GOLGA7B GOLM2 GOT1 GPATCH1 GPATCH4 GPATCH8 GPD2 GPR15 GPR161 GPR17 GPR19 GPR3 GPR63 GPRC5C GPRIN2 GPSM1 GPX1 GPX3 GPX4 GRAMD1C GRAMD2B GREM2 GRHL2 GRHL3 GRIA1 GRIA2 GRID2 GRIFIN GRIK2 GRK3 GRK4 GSC GSC2 GSTK1 GTF2E2 GTF2I GTF3A GTF3C1 GTPBP1 GTPBP4 GUF1 GYG2 H6PD HACD1 HADH HAPLN2 HAS3 HAUS2 HAUS6 HCFC2 HCK HCRTR2 HDAC11 HDAC9 HDGF HDGFL2 HDHD2 HEATR1 HEATR5A HEBP2 HECTD2 HECW2 HEMK1 HERC1 HERC2 HERC3 HEXD HFM1 HHATL HHIPL2 HHLA1 HIBADH HIF1A HIGD1A HIPK2 HIVEP3 HM13 HMCES HMCN1 HMCN2 HMGA1 HMGB2 HMGN2 HMGN3 HMOX2 HNF1A HNRNPD HOMER1 HOOK1 HORMAD1 HORMAD2 HPCA HPGDS HPRT1 HPS4 HPSE2 HRAS HS3ST6 HS6ST1 HSD3B7 HSDL2 HSF2 HSPE1 HTRA1 HTRA2 IAH1 IARS2 ICE1 ICOSLG IDH2 IDNK IDS IFFO2 IFITM10 IFNAR2 IFT140 IFT172 IFT20 IFT25 IFT38 IFT46 IFT88 IGDCC3 IGDCC4 IGF1 IGF2BP1 IGFALS IGFBP2 IGSF10 IGSF11 IGSF9B IK IKZF2 IL10RB IL16 IL1B IL22RA2 IL31RA IL34 IL4I1 IMMT IMPG2 INHA INO80 INPP5B INPP5F INTS1 INTS11 INTS2 INTS6 INTS7 INTU IQCH IQGAP1 IRAK1BP1 ISCU ISY1 ITGA2 ITGB1BP2 ITM2C ITPR1 ITSN2 IWS1 JADE1 JAKMIP2 JAKMIP3 JARID2 JCAD JMY JPH1 KALRN KANK3 KAT6A KAZALD1 KBTBD13 KBTBD3 KCNH1 KCNH4 KCNH6 KCNJ8 KCNK17 KCNN2 KCNQ1 KCNRG KCNS3 KCNV1 KCTD10 KCTD15 KCTD17 KCTD18 KCTD6 KDELR2 KDM1B KDM5A KDM7A KIAA0753 KIAA1191 KIAA1217 KIAA1328 KIAA1755 KIF13A KIF27 KIF2A KIF6 KIFBP KLHDC1 KLHDC10 KLHDC8B KLHL2 KLHL24 KLHL33 KLHL4 KMT2E KNDC1 KPNA6 KPNB1 KRIT1 KYAT1 KYAT3 L3HYPDH LAD1 LAMA4 LAMA5 LAMP1 LAMP3 LAMTOR1 LAMTOR3 LANCL3 LARGE1 LARP1B LARP7 LAT2 LCA5L LCAT LCLAT1 LDAH LDHB LDLR LECT2 LEPROT LEPROTL1 LHFPL3 LHFPL5 LHX2 LHX9 LIFR LIN28A LIN9 LINGO2 LMLN LMNB2 LONRF3 LOXL2 LPCAT3 LPIN1 LRBA LRCH1 LRCH2 LRCH3 LRIG2 LRIG3 LRIT2 LRMDA LRP1B LRP6 LRPAP1 LRRC10 LRRC20 LRRC31 LRRC37B LRRC42 LRRC49 LRRC59 LRRC66 LRRC75A LRRFIP1 LRRFIP2 LRRK2 LRRTM3 LRRTM4 LSG1 LSM1 LSS LTN1 LUC7L3 LY86 LYPD6 LYSMD1 LYSMD3 LZTS3 M1AP MAB21L3 MACF1 MACIR MAD2L2 MAFF MAGI2 MAJIN MAK16 MAL MALL MALSU1 MAML1 MAML3 MAMLD1 MANSC1 MANSC4 MAP2K1 MAP2K2 MAP3K1 MAP3K14 MAP3K21 MAP3K3 MAP3K4 MAP7 MAPKBP1 MARCHF3 MARCHF4 MARCHF7 MARCKSL1 MBTD1 MCAM MCF2 MCM3AP MDFI MDH2 MDN1 MEAF6 MED13 MED20 MED22 MEF2A MEIG1 MEIOB MERTK METTL18 METTL27 MFGE8 MFN1 MFSD2A MFSD8 MGA MGARP MGAT3 MGST1 MGST3 MICAL2 MICAL3 MID1 MID1IP1 MIMS2 MITF MKKS MLC1 MLH3 MLLT10 MLLT6 MLXIP MLXIPL MMADHC MMP15 MMP28 MNT MOB2 MORC2 MORC3 MORN4 MORN5 MOS MPC2 MPDZ MPG MPHOSPH9 MPP3 MPP4 MPST MPV17 MPZL2 MRM2 MROH1 MRPL40 MRPL42 MRPL46 MRPL47 MRPL48 MRPL55 MRPL58 MRPS10 MRPS14 MRPS18A MRPS22 MRPS30 MRPS31 MRPS33 MRPS35 MRPS6 MRPS7 MRPS9 MSC MSH3 MSH5 MSH6 MSS51 MST1 MSX1 MTAP MTCL1 MTOR MTURN MTX3 MUL1 MVK MXRA7 MYBBP1A MYBPC2 MYCBP MYCBP2 MYCN MYD88 MYF6 MYH15 MYL1 MYO15B MYO9B MYSM1 MYT1 N4BP2 NAA80 NACAD NAPB NAT8 NAV2 NAV3 NCAPD3 NCAPG2 NCBP3 NCF2 NCOA3 NCOA5 NDUFA10 NDUFA9 NDUFB5 NDUFC1 NDUFS1 NDUFS7 NDUFV2 NEBL NEIL1 NEIL2 NEK10 NEK2 NENF NEU2 NEURL1 NEURL2 NEXMIF NFE2L3 NFRKB NFS1 NFXL1 NGLY1 NHLRC1 NHS NIN NIPA2 NIPBL NKD1 NKX2-3 NLE1 NLN NME2 NMRAL1 NMRK2 NOD1 NOL4 NOL8 NOM1 NOP58 NOS2 NOX3 NPC1L1 NPEPL1 NPFFR1 NPFFR2 NPHP1 NPHP4 NPM3 NPPA NPTN NPY NPY4R2 NR2C2 NR6A1 NRAP NRAS NRBF2 NRDC NRG3 NRP1 NSD1 NSMCE2 NT5C2 NT5C3B NTAQ1 NTN4 NUDT1 NUDT15 NUDT19 NUP155 NUP188 NUP205 NUP214 NUP35 NUP54 NUSAP1 NUTF2 NXN NXT2 OAF OGA OGFR OGT OIP5 OIT3 OLFM4 OMA1 OPTC ORC2 OSBPL3 OST4 OTOF OTOG OTUD7A OVOL2 P2RY1 P3H4 P4HA3 P4HB PA2G4 PABPC1L PABPN1L PACC1 PACRG PALB2 PALM2AKAP2 PAN3 PANK2 PAQR5 PAQR8 PARM1 PARS2 PASK PATZ1 PAXBP1 PAXIP1 PBLD PCBP4 PCCA PCDH19 PCF11 PCGF6 PCID2 PCLO PCM1 PCMTD2 PCNT PCNX4 PCSK4 PCSK5 PCTP PCYOX1 PCYT2 PDCD11 PDCL PDE2A PDE5A PDIA3 PDIK1L PDLIM7 PDP2 PDPR PDS5A PDS5B PDSS2 PDZD2 PEBP1 PEBP4 PELI2 PERCC1 PEX12 PEX14 PFKM PGAM5 PGBD5 PGC PGD PGK1 PGM1 PGPEP1 PGPEP1L PHACTR1 PHACTR2 PHEX PHF20L1 PHF21A PHF21B PHF5A PHIP PHKA1 PHKB PHKG1 PHOSPHO2 PHRF1 PHTF1 PHYHIPL PHYKPL PIAS1 PIAS2 PIAS4 PID1 PIGB PIGC PIGL PIGO PIGP PIGQ PIK3C3 PIK3R5 PINK1 PIRT PITPNM2 PKD1 PKHD1 PLA2G10 PLAAT1 PLAG1 PLCB4 PLCD1 PLCG1 PLD5 PLD6 PLEKHA2 PLEKHG5 PLEKHJ1 PLIN2 PLK4 PLPBP PLPP2 PLPP3 PLPP4 PLTP PLXNA1 PMPCA PMPCB PNISR PNLDC1 PNO1 POC1B POF1B POFUT1 POFUT4 POLL POLN POLR1A POLR1F POLR2D POLR2J POLR3F POMT1 POMT2 POP1 POP7 POT1 PPA1 PPARA PPARG PPAT PPCS PPFIA1 PPIF PPM1G PPP1R11 PPP1R13B PPP1R36 PPP1R3C PPP2R2A PPP2R2B PPP4R4 PPP6R3 PPT1 PRC1 PRCP PRDM10 PRDM12 PRDM15 PRDM16 PRDX3 PRDX4 PRDX6 PRELID3B PRG4 PRKAA2 PRKAR1A PRKAR2B PRKD1 PRKDC PRKN PRLHR PROB1 PROC PROCR PROSER1 PRPSAP1 PRR11 PRR16 PRSS56 PRSS57 PSAT1 PSMA5 PSMB1 PSMC2 PSMC3 PSMC6 PSMD10 PSMD11 PSMD6 PSMD7 PSMD9 PSME3 PSPC1 PSTK PTCHD1 PTCHD4 PTGES PTGES2 PTGES3L PTGS1 PTMA PTP4A1 PTP4A2 PTPN13 PTPN14 PTPN18 PTPRA PTPRB PTPRM PTPRT PTS PTTG1IP PURG PUS1 PUS10 PUSL1 PWP2 PXDC1 PXDN PYCR1 PYGB QARS1 QRFP QTMAN R3HDM1 RAB11FIP4 RAB14 RAB1A RAB28 RAB32 RAB34 RAB38 RAB3IL1 RAB41 RAB7A RABIF RABL3 RAC1 RAC3 RACGAP1 RAD17 RAD51AP1 RAD51AP2 RAD9A RADX RAI14 RAMP1 RAMP2 RAN RANBP3 RAP1GDS1 RAPGEF1 RAPGEF3 RARRES2 RASA1 RASA2 RASAL2 RASL12 RASSF10 RASSF2 RASSF8 RAX2 RBBP6 RBFA RBFOX2 RBL1 RBM12 RBM12B RBM15 RBM20 RBM38 RBM39 RBM44 RBM48 RBMX RBP3 RBP4 RBPJL RC3H2 RCC2 RCOR3 RECQL5 REEP4 REEP6 RELN RERG RESF1 REST REV1 REV3L REXO5 RFC4 RFFL RFX3 RGS14 RGS16 RGS17 RGS3 RHBDF1 RHBDL3 RHO RHOBTB3 RHOC RHOV RIC1 RICTOR RIMBP2 RITA1 RMDN1 RMI1 RND2 RND3 RNF111 RNF114 RNF144A RNF152 RNF169 RNF17 RNF19B RNF220 RNF24 RNF38 RNF6 RNLS RNPC3 RNPS1 ROBO2 ROCK2 RORB RPH3AL RPIA RPL12 RPN2 RPP40 RPRD1A RPS27L RPS6KA3 RPS6KB1 RPUSD3 RRP36 RS1 RSL24D1 RTEL1 RTKN2 RTN1 RUBCNL RUFY1 RUNX2 RXFP1 RYR3 S100A13 S100B SACK1B SAG SAMD7 SANBR SAR1A SAT1 SAXO1 SAXO6 SBF2 SC5D SCAF11 SCARB2 SCEL SCLT1 SCML2 SCML4 SCNN1A SCNN1B SCOC SCRG1 SCRIB SDC2 SDF2 SDF4 SDHA SDR42E1 SEC16A SEC22B SEC24C SELENOF SELENOS SEM1 SERF2 SERINC3 SERPINA10 SERPINI1 SESN3 SETBP1 SETD6 SETD9 SETX SF3B1 SFMBT1 SFMBT2 SFPQ SFRP4 SFRP5 SFSWAP SFT2D1 SFTPB SFTPC SFXN3 SGCZ SGIP1 SH2D3C SH3BGRL3 SH3PXD2B SH3RF1 SHC3 SHH SHOX2 SHPRH SHROOM3 SIAH2 SIK2 SIL1 SIPA1L1 SIRAL1 SIRAL2 SIRT4 SIX6 SKA1 SKIC3 SLC12A3 SLC12A8 SLC15A2 SLC15A4 SLC19A2 SLC19A3 SLC1A7 SLC22A31 SLC23A3 SLC25A1 SLC25A10 SLC25A17 SLC25A30 SLC25A36 SLC25A42 SLC25A46 SLC26A6 SLC27A4 SLC27A6 SLC29A3 SLC2A12 SLC2A2 SLC31A2 SLC35A1 SLC35A4 SLC35B2 SLC37A1 SLC38A11 SLC38A2 SLC39A5 SLC3A2 SLC41A3 SLC44A1 SLC45A1 SLC46A2 SLC46A3 SLC48A1 SLC5A8 SLC60A2 SLC68A1 SLC6A15 SLC7A1 SLC7A2 SLC9B2 SLCO2B1 SLF1 SLITRK5 SLITRK6 SLX4 SLX9 SMAP2 SMC1A SMC6 SMDT1 SMG1 SMIM15 SMIM19 SMIM3 SMIM32 SMO SMOX SMPD1 SMPD3 SMURF2 SNAI1 SNAP91 SNAPC4 SNRPA1 SNTN SNUPN SNX20 SNX29 SOD1 SON SORBS1 SORD SOS1 SP3 SP4 SPC25 SPCS1 SPCS2 SPCS3 SPDL1 SPDYA SPIC SPON2 SPPL3 SPRY1 SPRY4 SPRYD7 SRM SRPRB SRSF10 SRSF11 SRSF2 SRSF5 SRSF6 SSBP2 ST3GAL1 ST7L ST8SIA1 STAC STAMBPL1 STAR STARD13 STARD9 STBD1 STEAP2 STEAP4 STK10 STK25 STK36 STRADB STRBP STXBP3 STYK1 SULF2 SULT1C4 SUPV3L1 SURF6 SUSD2 SUZ12 SVIL SVIP SWT1 SYK SYN3 SYNE1 SYNGR2 SYT1 SYT14 SYT16 TACR1 TACSTD2 TAF1D TAF5L TAF7L TAFA2 TAFA3 TALDO1 TAMM41 TANC1 TARBP1 TARS1 TASOR TAT TAX1BP1 TBC1D2B TBK1 TBP TBPL2 TBX1 TBX4 TBX5 TBXA2R TCEA2 TCERG1 TCF15 TCTN2 TDO2 TEAD4 TEKT2 TENM1 TENM2 TENM3 TENM4 TENT2 TENT4B TESC TET2 TFCP2L1 TFRC TGIF1 THAP12 THAP9 THNSL1 THRAP3 THSD1 THSD4 THUMPD3 TIAL1 TIE1 TIGD4 TIMM13 TIMM21 TIMP4 TINAGL1 TIPRL TJAP1 TJP3 TKT TLCD1 TLCD2 TLDC2 TLE4 TLK2 TLL1 TLNRD1 TMBIM1 TMBIM6 TMC6 TMCO6 TMED10 TMEM100 TMEM123 TMEM128 TMEM135 TMEM150A TMEM161A TMEM174 TMEM177 TMEM196 TMEM230 TMEM231 TMEM233 TMEM234 TMEM240 TMEM248 TMEM252 TMEM254 TMEM267 TMEM50B TMEM51 TMEM53 TMEM74B TMEM97 TMOD4 TMPRSS15 TMPRSS7 TMSB15B TMX1 TNFRSF21 TNFRSF8 TNIK TNIP3 TNMD TNNI3K TNR TNS4 TOB2 TOMM6 TOPAZ1 TOPBP1 TP53BP1 TP53INP1 TP53INP2 TPI1 TPK1 TPP2 TPRG1L TRAF5 TRAIP TRANK1 TRAPPC3 TRAPPC6B TRH TRHDE TRIM47 TRIM67 TRIO TRIP11 TRMT10C TRMT2B TRPC4 TRPM1 TRPM6 TRPM7 TRPS1 TRPV3 TRRAP TSG101 TSHZ3 TSLIG1 TSNARE1 TSPAN1 TSPAN15 TSR1 TSTD2 TTC1 TTC17 TTC19 TTC21B TTC39B TTC39C TTC7A TTC9 TTLL4 TTLL6 TTYH2 TUBA1A TUBA8 TUBB4B TUBE1 TUSC3 TUT4 TUT7 TWIST2 TXLNA TXLNG TXN2 TXNDC11 TXNIP TYMS U2SURP UBA6 UBALD1 UBALD2 UBAP1L UBB UBC UBE2B UBE2H UBE2L3 UBE2N UBE2QL1 UBE2Z UBE4B UBN1 UBN2 UBR5 UBXN10 UBXN2A UCK1 UCN3 UFC1 UFD1 ULK4 UNC50 UNC80 UNK UPB1 UQCR10 USF3 USH1G USH2A USHBP1 USP13 USP24 USP31 USP34 USP37 USP40 USP42 USP44 USP45 USP47 USPL1 UVRAG VAMP3 VANGL1 VASH1 VAX1 VCAN VDAC1 VEGFC VGLL1 VIRMA VKORC1L1 VLDLR VMA21 VPS13A VPS13D VPS29 VPS33A VPS35 VPS8 VRK3 VSIG10 VSTM2A VTI1B VTN VWDE VXN WBP1L WBP2NL WBP4 WDPCP WDR12 WDR20 WDR3 WDR33 WDR47 WDR5 WDR6 WDR77 WDSUB1 WFIKKN1 WHAMM WIPI1 WIPI2 WLS WNT16 WNT7B WNT9A WRN WSB1 WWC2 WWC3 XBP1 XKR9 XKRX XPNPEP2 XPO4 XPO5 XRN1 XYLB YDJC YIPF1 YIPF7 YJEFN3 YTHDC1 ZBTB1 ZBTB16 ZBTB26 ZBTB34 ZBTB37 ZBTB40 ZBTB42 ZBTB43 ZBTB44 ZBTB49 ZC3H11A ZC3H12A ZC3H12B ZC3H13 ZC3H7B ZCCHC10 ZCCHC14 ZCCHC2 ZCCHC8 ZDHHC4 ZDHHC8 ZDHHC9 ZEB1 ZFAND2A ZFAND3 ZFAT ZFC3H1 ZFR ZFYVE16 ZFYVE19 ZFYVE21 ZMAT5 ZMYM2 ZMYM3 ZMYM4 ZMYND10 ZMYND19 ZNF148 ZNF207 ZNF236 ZNF280D ZNF281 ZNF318 ZNF410 ZNF438 ZNF512 ZNF512B ZNF516 ZNF518A ZNF592 ZNF608 ZNF644 ZNF654 ZNF704 ZNF804A ZNF804B ZNRF3 ZSWIM7 ZW10 ZXDC

Column: 12864_2024_10573_MOESM3_ESM.xlsx-b_Gene_IDs-OT_Darkmagenta
Genes (56): AARS2 ABCC10 ABCG8 ASIP C3AR1 CEP162 COQ3 COQ8A CRIPT DDO DSE EPM2A ERCC5 FAM120B FANCL FRMD1 GABRR1 GJE1 GLO1 GLP1R KAT14 KLHL31 LCA5 LRP11 MATN3 MCM9 ME1 MMS22L MOXD1 MTO1 MYOM2 NFKBIE NUP43 OPN3 PARP1 PEX7 POLR1C POPDC1 PRPH2 PTK7 RARS2 RASGRP3 RIPPLY2 RMDN2 RPF2 RWDD2A SDCCAG8 SDHAF4 SF3B5 SLC35D3 SLC66A3 THADA TPD52L1 TXLNB UNC93A VRK2

Column: 12864_2024_10573_MOESM3_ESM.xlsx-b_Gene_IDs-OT_Blue
Genes (2244): AADAT AATF ABAT ABCA3 ABCA5 ABCB9 ABCD2 ABCD3 ABCG1 ABCG4 ABHD6 ABI2 ABI3BP ABL2 ABLIM3 ABRACL ABTB1 ACADS ACAN ACKR5 ACOT9 ACOX3 ACP2 ACSL6 ACTA2 ACTB ACTG1 ACTR1A ACVRL1 ADAM19 ADAM22 ADAM23 ADAM28 ADAM9 ADAMTS8 ADAMTSL5 ADARB1 ADCYAP1R1 ADD1 ADGRA3 ADGRF4 ADGRL3 ADM ADNP2 ADORA2A ADPGK ADRB2 AFF2 AFF4 AFG2A AFG3L2 AFMID AFTPH AGA AGPAT2 AGPAT3 AGPAT5 AGT AHCYL1 AIMP1 AK2 AK6 AKAP1 AKAP11 AKAP12 AKAP6 AKIRIN2 ALDH6A1 ALG14 ALG3 ALS2CL AMDHD1 AMH AMMECR1L AMOT AMOTL1 AMPD1 ANAPC1 ANAPC15 ANGEL1 ANGPT4 ANGPTL3 ANK2 ANK3 ANKFY1 ANKH ANKHD1 ANKIB1 ANKRD13B ANKRD22 ANKRD33 ANKRD34B ANKRD50 ANKRD54 ANKZF1 ANO6 ANP32A ANXA10 AP1G1 AP1S3 AP2A2 AP2S1 AP3B1 APBA1 APBA2 APBB2 APC APOA1 APOB APOBEC2 APOC3 APPBP2 APPL1 APTX AQP3 AQP4 AQP8 AQR ARAP2 AREL1 ARF1 ARFGAP2 ARFGEF1 ARFGEF2 ARHGAP1 ARHGAP17 ARHGAP19 ARHGAP29 ARHGAP31 ARHGAP35 ARHGAP39 ARHGAP40 ARHGAP5 ARHGDIB ARHGEF10 ARHGEF18 ARHGEF5 ARID3C ARIH1 ARIH2 ARL3 ARL4A ARL5A ARL8B ARRDC1 ARTN ASAP1 ASAP2 ASB13 ASB4 ASCC3 ASCL2 ASIC5 ASPNAT ASXL2 ATAD5 ATE1 ATF1 ATF6 ATG13 ATG14 ATG2B ATG7 ATG9A ATMIN ATOH7 ATP10B ATP11C ATP12A ATP13A1 ATP13A3 ATP2A1 ATP2A2 ATP2B1 ATP2B4 ATP5F1D ATP5MJ ATP6V0A1 ATP6V0A2 ATP6V0C ATP6V1A ATP6V1B1 ATP7A ATP8A1 ATP8A2 ATP8B2 ATP9A ATRN ATRNL1 ATXN1 AZIN1 B3GALNT1 B3GALNT2 B3GALT2 B3GAT1 B4GALT5 B4GALT6 BABAM2 BACH2 BAG1 BAHD1 BAK1 BBS4 BBS7 BBS9 BCL2L13 BCL2L14 BEAN1 BEND3 BEND4 BEND5 BEND6 BEND7 BICD1 BIRC2 BIRC7 BLTP1 BLTP3A BLTP3B BMP1 BMP2K BMP4 BMP5 BMP7 BMPR1A BMPR1B BNIP3L BPGM BPIFC BRAP BRCA2 BRI3BP BRIP1 BROX BSND BTBD2 BTBD7 BTBD9 BTG1 BTRC BUB1 BUB3 BYSL C1GALT1C1 C1QL2 C1QTNF7 C1QTNF8 C2CD2L C9orf72 CA6 CAB39L CACFD1 CACNB1 CACNB2 CALD1 CALU CAMKK1 CAMP CAMSAP1 CAMSAP2 CAND1 CAPNS2 CAPRIN1 CARHSP1 CASS4 CASTOR2 CBL CBX6 CBX7 CBX8 CC2D1B CCDC125 CCDC127 CCDC14 CCDC158 CCDC167 CCDC25 CCDC30 CCDC40 CCDC6 CCDC61 CCDC93 CCL20 CCM2L CCN1 CCNB3 CCND2 CCNY CCNYL1 CCP110 CCSER1 CCT5 CD101 CD2AP CD82 CD86 CD99L2 CDC27 CDC42BPA CDC73 CDCP1 CDCP2 CDH13 CDH2 CDH22 CDH4 CDH8 CDK14 CDK15 CDK17 CDK19 CDK3 CDKL2 CDKN1C CDKN3 CDS2 CDYL2 CEBPB CEL CELF5 CENATAC CEND1 CENPX CEP19 CEP68 CERS1 CERS5 CERS6 CERT1 CFAP144 CFAP221 CFAP410 CFAP77 CFAP97 CGAS CGGBP1 CGREF1 CHAF1B CHAT CHD5 CHGA CHM CHMP7 CHORDC1 CHRAC1 CHRNA5 CHRNG CHST10 CHST11 CHST2 CHSY1 CHTOP CIAO2A CILK1 CIMAP1B CIP2A CITED4 CIZ1 CKAP5 CKS1B CLBA1 CLCC1 CLCN4 CLCN6 CLEC19A CLIP2 CLIP4 CLMN CLPS CLPX CLRN2 CLSTN1 CLSTN2 CLTC CLTCL1 CLUH CLXN CMIP CMTM8 CMTR1 CNBP CNGA1 CNGB3 CNMD CNN2 CNNM4 CNOT10 CNOT9 CNPY3 CNR1 CNST CNTN1 CNTN5 CNTNAP2 COBL COG3 COG6 COL13A1 COL17A1 COL1A1 COL26A1 COL3A1 COL4A5 COL4A6 COL8A1 COL9A2 COL9A3 COLQ COMMD3 COPRS CORO2B COX19 COX6A1 COXFA4L2 CPD CPSF1 CPSF3 CPT2 CPZ CRAT CRBN CREB1 CREBL2 CREG1 CREG2 CRH CRLF2 CRMP1 CRYBB3 CRYGN CRYGS CSAD CSF1 CSGALNACT2 CSNK2A1 CSRNP3 CSTF3 CTBP1 CTBP2 CTH CTNNAL1 CTPS1 CTSC CTSE CTSH CUL5 CUX1 CUZD1 CWC25 CWH43 CXADR CXXC5 CYFIP2 CYLD CYSRT1 CYSTM1 DAP3 DAPP1 DAXX DAZAP1 DAZAP2 DBI DBNL DBR1 DBT DCAF10 DCAF15 DCAKD DCLK1 DCP2 DCUN1D1 DDX20 DDX27 DDX46 DDX49 DDX52 DDX59 DEF6 DELE1 DENND11 DENND4A DERL1 DERL3 DES DESI1 DESI2 DET1 DEXI DGAT2 DGCR2 DGCR8 DGKB DGKE DGLUCY DGUOK DHDH DHH DHRS7C DHX15 DHX33 DHX35 DICER1 DIP2A DIPK2B DKK3 DLC1 DLL1 DMAP1 DMBT1 DMBX1 DMTN DMXL2 DNAAF4 DNAH17 DNAH8 DNAJB5 DNAJC11 DNAJC15 DNAJC16 DNAJC18 DNAJC19 DNAJC3 DNAJC6 DNAJC7 DNAL1 DNER DNM1 DNM1L DOCK1 DOCK3 DOCK9 DOK5 DOK7 DOP1A DPH5 DPH7 DPM3 DPP8 DPY19L4 DRD4 DRG1 DRP2 DTNA DUS2 DUSP3 DYM DYNC1H1 DYNC1I1 DYSF E2F1 ECHDC3 ECSCR EDAR EDEM1 EDEM3 EDIL3 EDNRA EED EEF2K EFCAB14 EFCAB7 EFNB2 EFR3A EFTUD2 EGF EGFL7 EGLN3 EIF1 EIF1B EIF2A EIF2B5 EIF2S2 EIF3D EIF3J EIF4G2 EIF4H ELMO1 ELMOD2 ELOVL2 ELP1 ELP3 EME1 EMILIN2 EML1 EMP2 ENOX2 ENPP1 ENPP5 ENTPD8 EPB41L1 EPB41L4B EPB42 EPG5 EPHA1 EPHA5 EPN2 EPOP EPPK1 ERBIN ERC1 ERCC3 ERCC6L ERCC8 ERICH1 ERLIN1 ERMP1 ESAM ESPNL ESRRB ESS2 ETF1 ETFA ETV6 EVA1A EVX1 EVX2 EXD2 EXD3 EXO1 EXOC3L2 EXOC4 EXOC5 EXOC8 EXOSC8 EXOSC9 EXT2 EXTL3 EYA2 EYA3 EYS EZR F2RL2 F8 F9 FADS1 FADS2 FADS6 FAF2 FAM107B FAM110B FAM124B FAM135B FAM13A FAM149A FAM163A FAM163B FAM168A FAM168B FAM171B FAM180A FAM180B FAM187A FAM20B FAM20C FAM217B FAM219A FAM228B FAM234B FAM32A FAM3B FAM78A FAM8A1 FAM91A1 FANCC FARP2 FAXC FBF1 FBLIM1 FBXL12 FBXL13 FBXL15 FBXL20 FBXL3 FBXL4 FBXL5 FBXO31 FBXO45 FBXW2 FDPS FDX2 FER1L5 FERMT2 FES FGF18 FGF2 FGF23 FGF5 FGF7 FGFBP2 FGFR1OP2 FGFR3 FGFRL1 FHDC1 FHIP2A FHOD3 FIBCD1 FIP1L1 FKBP15 FKBP4 FKTN FLCN FLT1 FMN1 FMOD FNBP1 FNIP2 FOCAD FOXL2 FOXN4 FOXO4 FOXP4 FRG1 FRMD4B FRMD6 FRMPD3 FRMPD4 FRY FSIP1 FUBP3 FZD2 FZR1 G3BP2 G6PD GABPA GABRB2 GADD45A GADD45B GALNT15 GALNT16 GALT GANC GAPVD1 GAR1 GAREM1 GARNL3 GARRE1 GART GAS2 GATA1 GATA4 GATA6 GATAD2A GBF1 GBX1 GCG GCHFR GDF5 GDPD1 GDPD2 GFPT2 GGA3 GGNBP2 GGPS1 GGT7 GIPR GJA3 GJA4 GJA5 GJA8 GJB3 GJC1 GJC2 GK GLCCI1 GLCE GLG1 GLP2R GLRB GLT8D1 GLYR1 GMCL1 GMDS GMPR GNA11 GNAO1 GNAT2 GNB4 GNB5 GNG12 GNG7 GNPTAB GOLGA3 GOSR1 GOSR2 GP1BB GP9 GPAM GPAT2 GPATCH2L GPATCH3 GPBP1L1 GPCPD1 GPHRB GPM6B GPN3 GPR107 GPR139 GPR155 GPR158 GPR26 GPR50 GPR75 GRAMD1B GRAMD4 GREB1 GRIA3 GRIA4 GRID1 GRIK3 GRIK4 GRIN2A GRIN2D GRK5 GRM5 GRPEL2 GRSF1 GSG1L2 GSN GSPT1 GSR GSS GSX2 GTPBP6 GTPBP8 GUCY1B1 GUCY2C H2AZ2 H3-3A H3-3B HABP4 HAPLN3 HARS1 HAUS1 HAUS3 HDAC1 HDAC2 HDDC2 HDHD5 HEATR3 HEATR5B HECTD1 HECTD4 HECW1 HEG1 HELLS HEMGN HGFAC HGSNAT HID1 HIF1AN HIKESHI HIP1R HK1 HLTF HLX HMBOX1 HMBS HMG20A HMGCLL1 HMGXB3 HMX1 HNRNPA2B1 HNRNPDL HNRNPH3 HOMER3 HOOK3 HOXB8 HP1BP3 HPGD HPS3 HPS6 HR HRG HROB HSD17B7 HSF2BP HSPA12A HSPA13 HTT HUWE1 HYAL3 HYLS1 IARS1 ID1 ID3 ID4 IDE IDH1 IDH3A IDO2 IDUA IER5L IFNAR1 IFRD2 IFT122 IFT57 IGFBP5 IGFN1 IGSF6 IKBKB IKZF5 IL6R IL6ST ILRUN IMPACT IMPG1 INAVA ING1 ING2 INPP4A INPP5E INSIG2 INTS12 INTS4 IP6K3 IPMK IPO11 IPO7 IPO8 IPO9 IPPK IQSEC1 IRF2BP2 IRS4 IRX1 IRX2 IST1 ITCH ITGA1 ITGB4 ITPK1 ITSN1 JADE3 JMJD4 JMJD6 JUN KANSL1L KBTBD12 KBTBD2 KCNA4 KCNAB1 KCNB1 KCNIP3 KCNK1 KCNQ3 KCNQ4 KCTD12 KCTD2 KCTD21 KCTD3 KCTD7 KCTD9 KDM3A KDM3B KDM4A KHDRBS1 KIAA0825 KIAA1958 KIAA2013 KIDINS220 KIF11 KIF13B KIF1A KIF1B KIF20B KIF21B KIF26B KIF3B KIF5C KIRREL1 KIZ KLB KLF12 KLHDC2 KLHL11 KLHL13 KLHL20 KLHL22 KLHL27 KLHL29 KLHL30 KLHL32 KLHL34 KLHL7 KMT2A KMT5A KNOP1 KNTC1 KPNA1 KPNA5 KRT18 KRT20 KRTCAP2 KSR2 KTN1 KY L3MBTL1 L3MBTL3 LACTBL1 LAMP2 LANCL1 LANCL2 LATS2 LCORL LCTL LDLRAD1 LEO1 LETM1 LFNG LGALS3 LGI2 LGSN LHX1 LIG3 LIMA1 LIMCH1 LIMS2 LIN7C LIPG LIX1L LMBR1 LMCD1 LMNA LMO4 LMO7 LMTK2 LPAR2 LPCAT1 LPCAT2 LPGAT1 LPP LRATD1 LRIF1 LRIG1 LRP12 LRP8 LRRC26 LRRC40 LRRC55 LRRC7 LRRC73 LRRC8C LRRC8D LRWD1 LSM12 LSM6 LTV1 LXN LYPLAL1 LYRM2 LYST MACO1 MADD MAFB MAGI3 MAML2 MAN1B1 MANF MAP10 MAP2K3 MAP2K5 MAP4K3 MAPDA MAPK8 MAPK8IP3 MAPK9 MAPKAPK3 MAPKAPK5 MAPRE2 MARCHF1 MARCHF6 MARF1 MARVELD1 MAST4 MATN4 MB MB21D2 MBD4 MBOAT2 MBTPS2 MCF2L MCF2L2 MCM3 MDFIC2 MDGA2 MDM2 MDM4 ME2 MED1 MED14 MED15 MED17 MED23 MED26 MED28 MED4 MED7 MED8 MEGF9 MEIOC MEP1A METAP1 METAP1D METRNL METTL15 METTL16 METTL21C METTL22 METTL8 MEX3B MEX3D MFAP1 MFAP2 MFAP3L MFAP4 MFHAS1 MFN2 MGAT4A MIA2 MIB2 MICALL2 MICOS13 MICU3 MIDEAS MIER3 MIGA2 MINAR1 MINDY3 MINDY4 MINPP1 MIPEP MIPOL1 MIS18A MISP MITD1 MIXL1 MKLN1 MKRN1 MKRN2OS MLEC MLLT1 MMACHC MMP23B MMP24 MMUT MNAT1 MOCOS MOCS1 MOGAT1 MON2 MOSMO MPHOSPH10 MPV17L2 MRE11 MRM1 MRPL12 MRPL20 MRPL27 MRPL38 MRPL43 MRPL49 MRPS21 MRPS23 MRPS34 MRPS5 MRTFA MRTFB MSANTD1 MSANTD3 MSRB1 MST1R MTARC2 MTCL3 MTFMT MTMR2 MTMR6 MTMR7 MTMR8 MTNR1B MTPAP MTREX MTUS2 MUC6 MUTYH MVB12B MYBL2 MYC MYEF2 MYL10 MYL9 MYLK4 MYNN MYO16 MYO5A MYO5B MYO6 MYO7B MYOC MYOF MYOM3 MYOT MYRFL MYRIP N4BP2L2 NAA20 NAB1 NADK NALCN NALF2 NAMPT NAP1L1 NAPG NARF NARS2 NAT9 NBAS NBEA NBEAL1 NBR1 NCAPG NCAPH NCBP1 NCEH1 NCF1 NCKAP1 NCKIPSD NCLN NCMAP NCOA6 NDE1 NDP NDST1 NDST2 NDUFAB1 NDUFAF7 NDUFB3 NEB NECAP2 NEDD9 NEGR1 NEK9 NELFB NELL2 NEMF NES NET1 NEUROG1 NFE2L2 NFIA NFIC NFKB2 NFU1 NFYA NFYC NGF NHERF1 NHLH1 NHLRC2 NHSL1 NIPAL3 NKAIN1 NKAP NMNAT2 NMS NMT2 NOC3L NOL11 NOL6 NOLC1 NOMO3 NOP10 NOS1AP NOS3 NOX1 NOXO1 NPBWR1 NPEPPS NPPC NPY1R NQO2 NR1H3 NR2C1 NRIP2 NSD2 NSD3 NSDHL NSF NSG2 NSL1 NSMF NSRP1 NSUN4 NSUN6 NSUN7 NT5C1A NT5DC3 NTAN1 NTHL1 NUAK1 NUDT21 NUDT3 NUDT4 NUDT5 NUP107 NUP153 NUP210 NUP58 NVL NXPE3 OARD1 OAT OAZ2 OGDHL OGFRL1 OLFM1 OLFML2B OPA1 OPN4 ORAI1 ORAI2 ORC1 ORMDL3 OSBPL10 OSBPL1A OSBPL2 OSBPL5 OSGIN1 OSGIN2 OTC OTOP1 OTUD3 OXNAD1 OXSR1 P3H1 P4HA1 PAAF1 PABPC1 PACS2 PAFAH1B1 PAG1 PAIP2B PAK1 PAK1IP1 PALS1 PANK4 PAPPA2 PARD6B PARG PARK7 PARP16 PARPBP PASD1 PBXIP1 PCDH10 PCLAF PCNX1 PCNX2 PCSK1 PCSK6 PDCD5 PDCD6IP PDCD7 PDE6D PDE6G PDE7B PDP1 PDSS1 PDXK PDZD11 PDZK1 PEAR1 PELI1 PEMT PEX13 PEX16 PEX26 PEX5 PFDN4 PFKP PGAP4 PGAP6 PGGHG PGGT1B PGLYRP2 PGM2L1 PGM3 PGRMC2 PHC1 PHC2 PHC3 PHF10 PHLPP2 PHYHD1 PI4KA PICALM PIGW PIGX PIGZ PIK3C2A PIK3CD PIK3R4 PIKFYVE PIM1 PIM3 PIP4K2B PIP5K1B PIP5K1C PISD PITPNC1 PITPNM3 PKIG PLA1A PLA2G15 PLA2G1B PLA2G4A PLAC9 PLAT PLAU PLB1 PLCH1 PLCL2 PLEKHB1 PLEKHB2 PLEKHG1 PLEKHH1 PLEKHM3 PLEKHO1 PLOD2 PLPP5 PLPP7 PLS1 PLXDC2 PLXNB1 PLXNB2 PMEPA1 PMVK PNMT POC5 PODXL2 POGLUT3 POLDIP2 POLE POLE3 POLE4 POLQ POLR3A POLR3GL POP5 POU1F1 POU3F3 POU3F4 PP2D1 PPARGC1B PPDPF PPEF1 PPIH PPIL2 PPIP5K1 PPM1A PPM1E PPM1H PPM1K PPM1L PPME1 PPP1R1B PPP1R26 PPP1R27 PPP1R8 PPP1R9A PPP2R3A PPP2R5D PPP3CC PPP4R3B PRDM13 PREPL PREX2 PRG2 PRICKLE1 PRICKLE4 PRKAB1 PRKACB PRKAG3 PRKAR2A PRKCH PRKCSH PROK2 PRPF38A PRPF38B PRPF40A PRPF6 PRR14L PRR15L PRRC1 PRSS35 PRTG PRXL2C PSAP PSD2 PSEN1 PSMD1 PSMD13 PSMD8 PSME3IP1 PSME4 PSMG1 PSMG2 PSMG4 PSPH PTCH1 PTDSS1 PTDSS2 PTGER3 PTGES3 PTGR3 PTHLH PTK2 PTPN1 PTPN11 PTPN2 PTPN4 PTPN5 PTPRK PTPRN2 PUM1 PURA PUS7L PYGO1 PYROXD2 QRICH1 QSER1 QSOX2 R3HCC1 R3HCC1L RAB11A RAB11FIP2 RAB20 RAB22A RAB39B RAB3GAP1 RAB43 RAB8A RABEP1 RAD18 RAD21 RAD21L1 RAD54L2 RAF1 RAG2 RALGAPA1 RALGAPB RALGPS1 RANBP10 RAP1GAP2 RAPGEF2 RAPGEF4 RAPGEF6 RAPSN RARB RARG RASA3 RASGEF1A RASL11B RBBP7 RBM11 RBM27 RBM45 RBM6 RBMX2 RBP7 RBPMS RBSN RC3H1 RCAN2 RCOR1 RD3L RDH10 REC114 REEP1 REEP5 REPS1 RETSAT RFC5 RFESD RFNG RFXANK RFXAP RGMB RGS11 RGS12 RGS8 RGS9BP RGSL1 RHAG RHPN2 RIDA RIOK1 RIOX2 RLF RMC1 RNF10 RNF126 RNF130 RNF139 RNF144B RNF150 RNF185 RNF19A RNF2 RNF212 RNF216 RNF223 RNF4 RNF8 RNGTT ROBO1 ROCK1 ROPN1L ROR2 ROS1 RP2 RP9 RPAIN RPAP1 RPE65 RPF1 RPGRIP1L RPP14 RPP21 RPP38 RPRD1B RPS19BP1 RPS6KA5 RPS6KA6 RPS6KC1 RPUSD2 RRP12 RRP7A RRP9 RSAD1 RSL1D1 RSPH1 RSPH14 RSPRY1 RTN4 RTN4RL2 RTRAF RUFY3 RUNDC3B RYBP S100A11 S1PR1 S1PR4 SACM1L SACS SALL1 SALL3 SALL4 SAMD11 SAMD12 SAMD4A SAPCD2 SARAF SASH1 SATB2 SAV1 SBNO1 SCAI SCAMP2 SCAMP4 SCAPER SCN2A SCN3B SCN4B SCRN1 SCRT1 SCUBE2 SCUBE3 SCYL2 SDC3 SDC4 SDSL SEBOX SEC11A SEC14L1 SEC22A SEC24A SEC24B SECISBP2 SECISBP2L SELENOI SELENON SELENOO SEMA3A SEMA3B SEMA3C SEMA3D SEMA4D SEMA5A SEMA6C SENP1 SENP5 SENP6 SENP7 SEPTIN10 SEPTIN2 SERAC1 SERINC1 SERINC5 SERTAD4 SESN2 SETD3 SETD7 SF3A2 SF3B3 SFXN5 SGCB SGPL1 SGSM2 SGSM3 SGTB SH2B3 SH3KBP1 SHC1 SHE SHISA6 SHOC1 SHROOM4 SHTN1 SI SIAE SIAH1 SIN3B SKP2 SLC13A2 SLC16A14 SLC16A5 SLC17A6 SLC18A3 SLC18B1 SLC22A16 SLC23A2 SLC24A5 SLC25A15 SLC25A19 SLC25A20 SLC25A28 SLC25A32 SLC25A33 SLC25A37 SLC25A43 SLC25A6 SLC26A11 SLC28A3 SLC2A4RG SLC30A2 SLC30A5 SLC31A1 SLC35A3 SLC35B4 SLC35C1 SLC35D4 SLC35E1 SLC35H1 SLC38A12 SLC38A6 SLC39A10 SLC39A6 SLC3A1 SLC43A2 SLC44A3 SLC45A4 SLC4A1 SLC4A10 SLC4A1AP SLC4A4 SLC4A5 SLC50A1 SLC51A SLC5A7 SLC6A11 SLC6A14 SLC6A6 SLC71A1 SLC7A14 SLC7A5 SLC9A5 SLC9A6 SLCO3A1 SLCO5A1 SLF2 SLITRK2 SLMAP SLTM SMAD7 SMARCA1 SMARCD3 SMCR8 SMG5 SMIM11 SMIM12 SMIM18 SMIM28 SMIM7 SMNDC1 SMOC1 SMTNL2 SMU1 SMYD1 SNAP29 SNAPC1 SNED1 SNN SNRNP27 SNRPA SNTG1 SNTG2 SNW1 SNX1 SNX13 SNX14 SNX18 SNX19 SNX25 SNX27 SNX33 SNX4 SNX7 SORBS3 SORCS3 SOX11 SOX18 SOX2 SOX21 SOX4 SOX7 SOX9 SPA17 SPACA6 SPAG5 SPATA13 SPATA16 SPDEF SPECC1L SPMAP2L SPPL2B SPRY3 SPTAN1 SPTBN5 SPTLC2 SPTLC3 SPTSSA SRD5A3 SRGAP1 SRGAP3 SRP72 SRPK1 SRRD SRSF1 SRSF3 SRSF4 SSBP3 SSR1 ST3GAL3 ST6GAL2 ST6GALNAC4 ST6GALNAC5 ST7 ST8SIA2 ST8SIA6 STAC3 STAG1 STAM STAM2 STAP2 STIM1 STK11IP STK17A STK24 STK32C STMN3 STMP1 STON2 STOX1 STOX2 STRADA STX19 STX3 STX8 STXBP5 STYX SUCO SUFU SUN2 SUPT7L SURF4 SUSD3 SUSD6 SUV39H2 SV2B SVBP SVOP SYNGR1 SYTL2 TAB2 TAB3 TACC1 TACC3 TADA2B TAF1 TAF15 TAF1B TAF4 TAF9B TAFA4 TAGLN TANC2 TAOK3 TAPT1 TASOR2 TATDN3 TBC1D1 TBC1D13 TBC1D24 TBC1D30 TBC1D32 TBC1D5 TBC1D8B TBC1D9 TBC1D9B TBCD TBCE TBCEL TBX2 TBX22 TCF20 TCHP TCP11L1 TDRD3 TEAD1 TECPR1 TECPR2 TEN1 TENT5B TENT5D TEX10 TEX2 TFAP2C TFEB TFPI2 TGFBI TGFBR1 TGFBRAP1 TGIF2 THSD7A THSD7B THUMPD1 THYN1 TIFA TIMM10 TIMMDC1 TIPARP TIPE1 TIRAP TK2 TKFC TLN2 TLR4 TM6SF1 TMCC1 TMCC3 TMCO4 TMEM109 TMEM116 TMEM119 TMEM120B TMEM121B TMEM127 TMEM131L TMEM132B TMEM151B TMEM154 TMEM168 TMEM178B TMEM179 TMEM182 TMEM184B TMEM201 TMEM209 TMEM215 TMEM229B TMEM245 TMEM278 TMEM38A TMEM38B TMEM39A TMEM43 TMEM47 TMEM60 TMEM63B TMEM69 TMEM80 TMEM81 TMEM82 TMEM86A TMPPE TMPRSS13 TMTC1 TMTC2 TNFAIP1 TNFRSF11B TNFRSF17 TNFRSF1A TNIP2 TNKS TNKS2 TNNC2 TNS2 TNS3 TOB1 TOLLIP TOMM20 TOMM70 TOX2 TP63 TPBGL TPCN1 TPGS2 TPM4 TPO TPRA1 TPRN TPX2 TRABD2B TRAF4 TRAK1 TRAK2 TRAPPC10 TRAPPC11 TRAPPC12 TRAPPC13 TRAPPC8 TRIL TRIM13 TRIM2 TRIM23 TRIM8 TRIOBP TRMT10A TRMT1L TRMT6 TRNAU1AP TRNT1 TRPC1 TRPC4AP TRPC6 TRPM2 TRPV1 TRPV4 TSC1 TSEN15 TSEN54 TSGA10 TSPAN33 TSPAN5 TSPAN6 TSPAN7 TSPAN9 TSPOAP1 TSR3 TSTD3P TTBK1 TTBK2 TTC39A TTI1 TTLL7 TTPAL TTYH3 TUB TUBB TUBGCP4 TUBGCP6 TWIST1 TXNRD2 TYMP TYRO3 UAP1 UBA2 UBAC1 UBAP1 UBE2G2 UBE3B UBE4A UBFD1 UBOX5 UBP1 UBQLN1 UBR1 UBR3 UBXN7 UCP3 UGGT1 UHMK1 ULK1 ULK2 UMPS UNC119B UNC13B UNC5C UNC79 UNC93B1 UNCX UQCC5 URB2 UROD UROS USO1 USP15 USP20 USP22 USP30 USP32 USP33 USP35 USP38 USP4 USP46 USP50 USP54 USP6NL UST UTP20 UTP3 UVSSA VAMP4 VASH2 VAV2 VAV3 VCP VCPIP1 VENTX VIT VPREB3 VPS11 VPS13C VPS18 VPS26B VPS26C VPS50 VPS53 VSIG1 VSTM2B VSX1 VTCN1 VWA8 WAC WAPL WASF2 WASF3 WASHC5 WDFY1 WDFY3 WDR1 WDR19 WDR25 WDR37 WDR4 WDR43 WDR44 WDR53 WDR59 WDR76 WDR81 WDTC1 WFIKKN2 WNT5A WNT8A WSCD1 WWP1 XKR6 XPA XPC XRCC2 XRCC6 YARS1 YBX1 YBX3 YPEL2 YTHDF1 YTHDF2 YTHDF3 YWHAE YWHAG YY1 ZBED1 ZBTB11 ZBTB2 ZBTB21 ZBTB38 ZBTB41 ZBTB5 ZBTB6 ZBTB8B ZC2HC1A ZC3H7A ZCCHC17 ZCCHC7 ZDBF2 ZDHHC15 ZDHHC2 ZDHHC22 ZER1 ZFAND4 ZFAND6 ZFP36L2 ZFYVE1 ZFYVE28 ZFYVE9 ZIC3 ZMYND12 ZMYND8 ZNF106 ZNF142 ZNF143 ZNF319 ZNF362 ZNF407 ZNF507 ZNF518B ZNF536 ZNF622 ZNF652 ZNF750 ZNF76 ZNF800 ZNF827 ZNF830 ZNHIT6 ZNRD2 ZP1 ZRANB1 ZSWIM1 ZWILCH ZYG11B ZZEF1
